Source: Rummagene, which extracts columns of genes from supplementary tables. Genes are given as human symbols even where the study used another organism, and not in the table's order.

Genes (12): CTLA4 HLA-DQB1 HLA-DRB1 IFNG IFNL3 IL10 IL18 IL6 SOCS1 SOCS3 TGFB1 TNF
Column: JIR2016-6530436.nxml--Candidate_genes_associated_with_HCV_spontaneous_clearance_or_response_to_therapy; JIR2016-6530436.nxml--Not_controlling_for_HIV; JIR2016-6530436.nxml--Unnamed_3
Caption: number of SNPs per gene ranged from 1 to 42. The left panel of **Table 3**  Likelihood ratio test (LRT) results comparing full models (consisting of all SNPs for the gene) and null models after controlling for HIV infectionGene nameHLA-DQB1IL-6IL28BIL-10CTLA4HLA-DRB1SOCS1TNFSOCS3TGF-beta-1IFNGIL-18

Paper: PMC4909898
